Paper: PMC10790210
Gene lists read by software from the paper's tables and supplementary files (Rummagene). Names were converted to human gene symbols, whatever the organism studied; row order is not kept.

Column: mr-3-4-mr-2023-0031.nxml-Table_2-Target_antigen
Genes (7): CD70, CD5, CD19, CD33, IL3RA, KLRK1, TNFRSF17

Column: mr-3-4-mr-2023-0031.nxml-Table_3-Target_antigen
Genes (7): CD274, DLL3, FOLH1, KLRK1, TACSTD2, ERBB2, CD70
